Gene lists read by software from the paper's tables and supplementary files (Rummagene). Names were converted to human gene symbols, whatever the organism studied; row order is not kept.

Genes (27): ANAPC4, APAF1, ARRB2, C4B, CAPZA1, CCL20, DCLRE1C, EIF4A3, GTF2H2, HLA-DQA1, HLA-E, IFNA21, LIG1, LNPEP, LSM7, MAD1L1, NFAT5, NFATC3, PARP1, PSMB4, PSMD11, PSTPIP1, PTAFR, SKP1, TOLLIP, UBE2D1, YWHAB
Column: 12967_2023_4699_MOESM1_ESM.xlsx-Table_S4-Unnamed_36

Genes (25): C4A, CAMK2A, CCL17, CCL19, CDKN2A, CHRD, CTSD, CTSL, CXCL11, CXCL8, FBXW11, GTF2H1, HLA-DQA2, LSM8, MAD2L1, MAP2K6, MAPK3, MCM3, NFKB1, PAK1, PSMD14, RELA, SEM1, SF3A3, SSBP1
Column: 12967_2023_4699_MOESM1_ESM.xlsx-Table_S4-Unnamed_37

Genes (23): ARRB1, BUB1, CCL21, CD207, CDK7, CNOT9, DDX46, FPR1, H4C15, HLA-DQB1, IFNA6, KIF18A, KLHL20, KRAS, LCP2, MCM6, NFKB1, NFKBIB, PSMC1, RPS6KA1, RRM2, TAB2, TGFB2
Column: 12967_2023_4699_MOESM1_ESM.xlsx-Table_S4-Unnamed_38

Genes (24): CAMK2B, CCL19, CCL20, CCL23, CD8A, CDKN1A, CLTA, HLA-DPA1, IFI30, KLRK1, LIG1, LSM4, MAPK1, MCM5, NCF2, NFKBIA, NFKBIB, PSMB7, PSMD9, RBM25, TGFB1, TLR7, TNFRSF13B, UBE2A
Column: 12967_2023_4699_MOESM1_ESM.xlsx-Table_S4-Unnamed_39

Genes (24): BBC3, CAMK2D, CCL22, CD8B, CNOT1, CSF1, CUL4A, H2AB3, IFNA7, IFNG, ITGB7, MAPK1, PIK3R5, PLCG1, PRPF40A, PSMC2, RAC1, SKP1, TLR8, TUBA1B, UBE2K, VAMP8, VAV2, YWHAB
Column: 12967_2023_4699_MOESM1_ESM.xlsx-Table_S4-Unnamed_40

Genes (24): CAMK2G, CCL19, CCNA2, CD247, CDKN2B, CNOT10, CUL4B, CXCL10, CXCL12, GADD45A, HLA-DPB1, IFNA8, IKBKG, IL1A, ITCH, KLC1, NFKBIA, PDE3B, PLCG2, PSMB6, PSMF1, THOC3, TNF, TPO
Column: 12967_2023_4699_MOESM1_ESM.xlsx-Table_S4-Unnamed_41

Genes (24): AKT3, CANX, CARD9, CASP8, CCL16, CCR10, ERCC8, EXOSC7, HLA-DQA1, IFNA10, IL10RB, MAPK8, MCM7, NCK2, PPP2CB, PRKACA, PSMB2, PSMB8, PSMD14, PTK2B, SNU13, SOS1, TNFRSF10B, UBE2D4
Column: 12967_2023_4699_MOESM1_ESM.xlsx-Table_S4-Unnamed_42

Genes (24): BUB1, CCL5, CCNH, CDC23, CSF2, DDB2, FCGR2B, HLA-DQA2, IFNA13, IL1R2, KEAP1, LSM3, MADCAM1, MAP3K14, MAPK8, NFATC2, NRAS, PPP2CA, PRKACB, PRPF40B, PSMA6, SEM1, TICAM1, TUBA4A
Column: 12967_2023_4699_MOESM1_ESM.xlsx-Table_S4-Unnamed_43

Genes (23): AP1M2, CCL21, CCL3, CHEK1, CHUK, CIITA, CSF1R, DIS3, GTF2H4, GTSE1, HLA-DQB1, IL1R1, IL4, LSM2, MAPK14, NFATC1, NFKBIE, PAK5, PPP2R1A, PRKACG, PSMA1, PSMA7, UBA5
Column: 12967_2023_4699_MOESM1_ESM.xlsx-Table_S4-Unnamed_44

Genes (23): CCL23, CCL4, CD3D, ENO3, FBXO5, GTF2H3, H4C14, ID3, IFNA14, IL1B, IL5, ITGB5, KIF3A, LCK, MAPK1, MAPK12, PSMB1, PSME3, SIAH1, SRSF8, TNF, TNFRSF13C, WEE2
Column: 12967_2023_4699_MOESM1_ESM.xlsx-Table_S4-Unnamed_45

Genes (23): ACTR10, CCL3L3, CCND1, CD3E, ENO2, H2BC3, HACE1, IFNA16, IFNA5, IL10, IL13RA1, IL18, KRAS, MCM2, PIK3R5, PSMA8, PSMF1, SEC61G, SF3A2, SGO1, SMAD5, SOS2, TIAM1
Column: 12967_2023_4699_MOESM1_ESM.xlsx-Table_S4-Unnamed_46

Genes (21): CCL22, CCL3L1, CD82, CNOT6, CSF1, CTSL, DCTN4, H2AX, HUWE1, IFNA4, IKBKG, IL6, KIR2DL5A, PAK1, PRKX, PSMB2, PTPN11, PTTG1, RBX1, RELA, SMNDC1
Column: 12967_2023_4699_MOESM1_ESM.xlsx-Table_S4-Unnamed_47

Genes (20): BCAS2, CALML3, CD36, CD3G, CDC27, CTSL, FST, GNAI1, GNG13, H2AZ1, HLA-DRB1, HRAS, HSPA6, IFNA2, KLRC3, PRLR, PSMC5, PTEN, PYDC1, SEM1
Column: 12967_2023_4699_MOESM1_ESM.xlsx-Table_S4-Unnamed_48

Genes (21): CBLC, CCNA1, CDC25B, CDC27, CDK2, DYNC1LI2, FADD, H2BC5, HLA-DRA, HLA-DRB4, IFITM1, KLHL42, LSM2, NCBP2, PITX2, PRL, PSMA1, RAF1, STAT5B, TLR4, TRAF6
Column: 12967_2023_4699_MOESM1_ESM.xlsx-Table_S4-Unnamed_49

Genes (19): ANAPC5, C2, CD4, CDC25C, CHEK1, CTSV, DCP2, GNAI2, HSP90AA1, IFNA1, LCP2, NFATC4, NFKB1, PPP2R1B, PRKCB, PRPF8, PSMB7, PSME3, TNFRSF14
Column: 12967_2023_4699_MOESM1_ESM.xlsx-Table_S4-Unnamed_50

Genes (19): CDC25A, CTSV, DCTN3, FZR1, GRK1, H3-3B, HSPD1, IFNE, IRAK2, IRAK4, KIR2DL1, KLRD1, PLCG1, PLCZ1, PSME1, PYCARD, RELA, SESN1, TGFBR2
Column: 12967_2023_4699_MOESM1_ESM.xlsx-Table_S4-Unnamed_51

Genes (20): ADCY3, ALYREF, AMHR2, C1S, CCL24, CDC20, CDC6, CDK4, CXCL8, EXOSC9, HECTD1, HLA-DRB5, HLA-F, KLC4, MAP3K7, NFATC2, NFATC3, NFKBIB, SHC1, TAB2
Column: 12967_2023_4699_MOESM1_ESM.xlsx-Table_S4-Unnamed_52

Genes (20): C3, CDC20, CSF2RB, DDX39B, EXOSC10, GSK3B, HSP90AA1, IL1RN, KLRC1, LTA, LTBP1, MAPK9, NFATC1, NFKBIA, NLRC4, SERPINE1, SNAP23, TLR2, TUBB2A, YWHAZ
Column: 12967_2023_4699_MOESM1_ESM.xlsx-Table_S4-Unnamed_53

Genes (20): ARAF, BUB3, C1QB, CCL16, CDC23, CSF2RA, CWC15, EDC3, IL12B, IL1B, ITGAV, KIR3DL3, KRAS, LCK, LEFTY1, PRKCA, PSMB7, TP53, TUBB2B, YWHAH
Column: 12967_2023_4699_MOESM1_ESM.xlsx-Table_S4-Unnamed_54

Genes (20): ADCY2, AMH, CALM3, CCNE2, CDC42, DCPS, DDX23, H2AC12, HLA-DRB3, HSP90B1, KIF23, KLRC2, MAPK10, PELI2, PIK3R5, PSMB6, PSMD5, SYK, TGFB2, YWHAZ
Column: 12967_2023_4699_MOESM1_ESM.xlsx-Table_S4-Unnamed_55

Genes (20): ACTR1A, APP, BTK, C1QA, CCNB1, CCND2, FAS, MAPK11, NLRP3, PAPOLB, PLK1, PRPF18, PSMA5, PSMD8, RASGRP1, RELA, TAP2, TGFB1, TGFBR1, TNF
Column: 12967_2023_4699_MOESM1_ESM.xlsx-Table_S4-Unnamed_56

Genes (20): ADCY1, CDC5L, CDK6, CX3CL1, DCP1B, FBXL19, GNG7, H3-3A, ICAM2, KIF11, KIR2DS4, MAP2K2, NLRP1, PIK3R3, PSMB6, S100A8, SMAD9, SOS2, YWHAG, YWHAH
Column: 12967_2023_4699_MOESM1_ESM.xlsx-Table_S4-Unnamed_57

Genes (20): BLNK, C1R, CCNB1, CDC34, CYCS, GNG5, IFNA5, IL23R, LEFTY2, MAP2K3, NAIP, PAK3, PDE3A, PSMA5, RPS27A, SEC31A, SF3B5, SKIC8, TAPBP, YWHAE
Column: 12967_2023_4699_MOESM1_ESM.xlsx-Table_S4-Unnamed_58

Genes (20): ANAPC13, BIRC2, C1QC, CCNE1, CD8A, CENPE, CHUK, CNOT8, FCGR1A, IFNA4, IL12A, KLHL22, KRAS, PIK3AP1, RPS27A, SMAD7, SNRNP40, STEAP3, XCL1, YWHAG
Column: 12967_2023_4699_MOESM1_ESM.xlsx-Table_S4-Unnamed_59

Genes (20): CCNB2, CD8B, CXCL2, CXCL5, FBXO7, H2BC12, IFNA2, MAPK13, MOS, PAPOLG, PPP3CB, PRPF31, PTTG2, RAF1, ROCK2, SEC24B, SHC3, TIRAP, UBC, YWHAE
Column: 12967_2023_4699_MOESM1_ESM.xlsx-Table_S4-Unnamed_60

Genes (19): ACTN2, ADCY8, CCND2, CCNE1, CXCL11, FGR, HSP90AB1, ICAM1, KIF2B, MAP2K1, NCF4, PIK3R3, PPP3CA, PSMA8, SNW1, TAP1, TGFB3, TNF, UBC
Column: 12967_2023_4699_MOESM1_ESM.xlsx-Table_S4-Unnamed_61

Genes (19): ADCY9, CARD11, CLTC, CXCL6, DHX15, GNB3, HLA-DRB1, IFNA1, KIR2DS3, LILRB3, LY96, MAP2K7, ORC3, PGR, RBX1, SHISA5, SMAD6, TAB1, TAB3
Column: 12967_2023_4699_MOESM1_ESM.xlsx-Table_S4-Unnamed_62

Genes (19): ACTN3, ADCY6, BMPR2, CCNA2, CCNB1, CCND3, CCR2, GNB2, HSPA8, IL6, MAP2K6, OSBPL1A, PAK2, PIK3CA, PSMA8, PSMD4, RAET1G, TRIM9, WBP11
Column: 12967_2023_4699_MOESM1_ESM.xlsx-Table_S4-Unnamed_63

Genes (18): ADCY7, BUB1, CCL24, CCL25, CCNG1, GDF6, HLA-C, HLA-DRA, HNRNPU, IFNA17, KIF2C, KIR2DL4, NCF1, PIK3CB, PSMB4, PSMC6, PTTG2, RHOA
Column: 12967_2023_4699_MOESM1_ESM.xlsx-Table_S4-Unnamed_64

Genes (18): ADCY5, BMPR1A, CANX, CCNE1, CSF3, CTNNBL1, CTSK, H2AC11, HLA-B, IFNA21, PIK3CD, PKMYT1, PRKX, PSMA3, PSMD4, PTPN6, S100B, SFN
Column: 12967_2023_4699_MOESM1_ESM.xlsx-Table_S4-Unnamed_65

Genes (18): ARF1, ASB2, BMPR1B, CCNB3, E2F1, GNG4, HLA-DOA, HNRNPK, IFNA6, KIR2DS1, PDCD1, PLCG2, PRKACA, PSMB4, PTPN6, SPDYA, SQSTM1, TGFBR2
Column: 12967_2023_4699_MOESM1_ESM.xlsx-Table_S4-Unnamed_66

Genes (18): ACVRL1, BCL10, CDK1, CDK2, DYNC1LI1, GNG3, HLA-DOB, IFNA7, KIR2DL2, MAPK9, PRKCG, PSMC1, PSMC2, S100A1, TFDP1, TGFBR1, THBS1, TRA2A
Column: 12967_2023_4699_MOESM1_ESM.xlsx-Table_S4-Unnamed_67

Genes (18): ACVR2B, CCNG2, ESPL1, GNAI1, H3C7, HLA-A, IFNA8, KIR2DL3, MAPK11, MET, NFATC2, PRKACB, PSMB5, PSMC2, S100A12, SEC24D, SNRNP200, ZBTB17
Column: 12967_2023_4699_MOESM1_ESM.xlsx-Table_S4-Unnamed_68

Genes (18): ACVR2A, ANAPC10, AP1S3, CCND3, CDK1, CTSS, FOS, GNG10, HSPA1L, IFNA10, KLRC4, MAP2K2, PRKACG, PSMA6, PSMD6, RAC2, TGFB3, TNF
Column: 12967_2023_4699_MOESM1_ESM.xlsx-Table_S4-Unnamed_69

Genes (17): ACVR1, CDC26, CXCR3, ESPL1, GNAI2, H4C4, HSPA1B, IFNA13, INS, NFATC1, NFYC, PRKCQ, PSMC3, PSME2, S100A9, SH3BP2, TUBA3E
Column: 12967_2023_4699_MOESM1_ESM.xlsx-Table_S4-Unnamed_70

Genes (17): ANAPC10, ANAPC11, BID, BMP4, BTRC, CSF3R, FCGR2C, GNAI3, GNG11, HSP90AA1, IFNA14, MAPK13, PIK3CG, PSMD6, RBM22, SAR1B, SEC23A
Column: 12967_2023_4699_MOESM1_ESM.xlsx-Table_S4-Unnamed_71

Genes (16): CLCF1, CYBB, E2F5, GNGT1, H4C12, HSP90AB1, HSPA2, IFNA16, KIF5A, LYN, MAP2K1, MAP2K2, NFYA, NOD2, PSMA7, RAD21
Column: 12967_2023_4699_MOESM1_ESM.xlsx-Table_S4-Unnamed_72

Genes (17): ADCY4, BMP2, BUB1B, CDC27, CX3CL1, HSPA1A, IL17B, KIR2DS5, MACROH2A2, MAP2K7, MAPK3, NFYB, NKIRAS2, PSMC3, PSMD10, SEC13, VAV3
Column: 12967_2023_4699_MOESM1_ESM.xlsx-Table_S4-Unnamed_73

Genes (17): ACVR1C, ANAPC11, ASB9, B2M, CXCL12, DYNC1I1, GNGT2, GRAP2, H4C6, HLA-F, PIK3CA, PIK3R1, RAC1, RAC3, RPS6KA2, TNIP2, ZMAT2
Column: 12967_2023_4699_MOESM1_ESM.xlsx-Table_S4-Unnamed_74

Genes (17): AP2M1, CCR10, CTSB, E2F4, GRB2, H2AZ2, KIR3DL1, MAP2K1, MAPK1, MGRN1, PDIA3, PIK3CB, PIK3R2, PRPF6, RB1, RPS6KA3, XCL1
Column: 12967_2023_4699_MOESM1_ESM.xlsx-Table_S4-Unnamed_75

Genes (17): CDC25B, CHP1, CUL1, CXCL5, DHX16, H4C3, HLA-E, IRF3, KIR3DL2, MAPK3, OSMR, PSMD7, RACGAP1, SKP2, SP1, TAP1, UBB
Column: 12967_2023_4699_MOESM1_ESM.xlsx-Table_S4-Unnamed_76

Genes (16): ADCY3, BMP7, CALR, CDC25C, CTSS, CUL1, FBXO31, H4C11, IKBKG, IL10, MAP2K1, MYD88, PPP1CC, U2AF1, UBB, XCR1
Column: 12967_2023_4699_MOESM1_ESM.xlsx-Table_S4-Unnamed_77

Genes (16): BMP8B, CCNB2, CD14, CXCL11, H4C2, HLA-DPA1, IFNA17, IL20, KIF15, MAPK8, PPP1CB, PRPF38A, PTPRC, RELA, SMAD3, STUB1
Column: 12967_2023_4699_MOESM1_ESM.xlsx-Table_S4-Unnamed_78

Genes (16): CASP3, CTSB, ELOB, FGG, GNG2, HLA-DMB, HLA-DPB1, HNRNPC, IFNB1, INHBE, PIK3CD, PPP1CA, SAA1, SMAD4, SOS1, ZFYVE9
Column: 12967_2023_4699_MOESM1_ESM.xlsx-Table_S4-Unnamed_79

Genes (16): ADCY2, ANAPC2, AP1G1, BMP5, CDC25A, CPEB1, DDX5, FGA, H4C8, HLA-DQA1, IFNA21, IFNAR1, MAPK1, PLEKHO2, PSMD1, STX4
Column: 12967_2023_4699_MOESM1_ESM.xlsx-Table_S4-Unnamed_80

Genes (16): BMP6, CXCL10, CXCL6, DCTN5, DHX8, FGB, HERC1, HLA-DMA, HRAS, IFNA6, IFNAR2, MAD2L2, MAPK3, PDIA3, PELI3, TFDP2
Column: 12967_2023_4699_MOESM1_ESM.xlsx-Table_S4-Unnamed_81

Genes (16): ACTN4, ADCY1, ANAPC2, CCNB1, HLA-DQA2, HSPA6, IFNA7, IKBKG, MPL, MYD88, PRKDC, TICAM2, TRAF6, TUBA1A, UBE2W, ZFYVE16
Column: 12967_2023_4699_MOESM1_ESM.xlsx-Table_S4-Unnamed_82

Genes (15): CCL27, CCR9, DHX38, H4C13, HLA-DQB1, IFNA8, IKBKB, IL1B, MAD2L1, PIK3CG, PSMD1, PSMD2, TEC, THBS3, TUBA1C
Column: 12967_2023_4699_MOESM1_ESM.xlsx-Table_S4-Unnamed_83

Genes (15): ANAPC4, CCR2, FZR1, GSK3B, H2BC11, INHBB, INHBE, IRAK1, ISY1, PIK3R1, PSME1, RILP, TLR1, TYROBP, UBE2N
Column: 12967_2023_4699_MOESM1_ESM.xlsx-Table_S4-Unnamed_84

Genes (16): ACTN1, CBLB, CCL25, CCNB3, CD40, HLA-DPA1, IFNA10, INHBC, IRAK1, MAPK1, PSMA2, PSME2, SMAD2, THBS2, TLR6, XAB2
Column: 12967_2023_4699_MOESM1_ESM.xlsx-Table_S4-Unnamed_85

Genes (16): CBL, DCN, H4C5, HSP90AB1, IFNA13, IFNLR1, KIF5B, PIK3R2, PIK3R3, PSMD13, PSMD2, PXN, RPS6KA1, SEC61B, SNRPG, YWHAQ
Column: 12967_2023_4699_MOESM1_ESM.xlsx-Table_S4-Unnamed_86

Genes (15): B2M, CALR, CHEK2, CXCR3, H4C7, HMGB1, IFNA14, INHBA, ITK, SNRPE, TBK1, THBS1, TUBB8B, UBE2R2, YWHAQ
Column: 12967_2023_4699_MOESM1_ESM.xlsx-Table_S4-Unnamed_87

Genes (13): CDC23, CSK, FBXW4, GRB2, H2BW1, HLA-DRB1, IL1RAP, KITLG, LAT, PIK3CA, PSMD13, SNRPF, SPTBN2
Column: 12967_2023_4699_MOESM1_ESM.xlsx-Table_S4-Unnamed_88

Genes (14): CCL4L2, CTSF, CXCL9, EP300, FBXL15, H2BC21, HLA-DRA, HMGB1, IFNA16, IFNG, ITPR1, PSMD12, SNRPD2, TNFRSF19
Column: 12967_2023_4699_MOESM1_ESM.xlsx-Table_S4-Unnamed_89

Genes (13): CUL2, CXCR4, FOXO3, GRIN2A, GSK3B, IL2, ITPR2, KLC2, MAPK3, PELI1, PIK3CB, PSMD12, SNRPD3
Column: 12967_2023_4699_MOESM1_ESM.xlsx-Table_S4-Unnamed_90

Genes (12): AURKA, CD40LG, CDKN2A, DCTN2, GRIN2B, IL1R2, KIR2DL5A, NKIRAS1, PIK3CD, PRKACA, SART1, UBE2S
Column: 12967_2023_4699_MOESM1_ESM.xlsx-Table_S4-Unnamed_91

Genes (13): BCAR1, CDKN1C, FBXL20, IRAK4, KIT, PIK3R3, PPP2CB, PSMB8, RAC1, RO60, SYF2, TLR3, TUBB6
Column: 12967_2023_4699_MOESM1_ESM.xlsx-Table_S4-Unnamed_92

Genes (13): CD70, CDK4, CDKN1B, CRNKL1, MAP3K3, PRKACB, PSMD3, SEC24C, SMC3, SOS1, TAP2, TLR4, TRIM21
Column: 12967_2023_4699_MOESM1_ESM.xlsx-Table_S4-Unnamed_93

Genes (13): CAPZA3, CDKN1A, GNB5, H3C4, HLA-C, MAPK1, PPP2CA, PPP3CB, PSMB8, TAB1, TNFRSF11B, TRIM37, U2SURP
Column: 12967_2023_4699_MOESM1_ESM.xlsx-Table_S4-Unnamed_94

Genes (13): AGER, BLMH, CDKN2D, DLG1, H3C1, HLA-E, HNRNPA1, KIR2DL1, LEPR, PPP2R1A, PRKACG, TLR1, TUBAL3
Column: 12967_2023_4699_MOESM1_ESM.xlsx-Table_S4-Unnamed_95

Genes (13): AP1S2, AR, CCNA1, CXCR6, FOS, H2BC18, HLA-G, HRAS, PAK1, PPP3CA, PRPF3, PSMB10, PSMD11
Column: 12967_2023_4699_MOESM1_ESM.xlsx-Table_S4-Unnamed_96

Genes (13): AP2A2, AQR, CDKN2B, CHUK, GNAI3, H3C8, KIR2DS4, PIK3CA, PPP2R1B, PSMB10, RELT, SMURF2, TLR2
Column: 12967_2023_4699_MOESM1_ESM.xlsx-Table_S4-Unnamed_97

Genes (13): ANAPC13, CD48, CDKN2C, CRK, H3C11, HLA-B, IRF5, LEP, PIK3CB, PRPF4, TUBA8, UBA52, WSB1
Column: 12967_2023_4699_MOESM1_ESM.xlsx-Table_S4-Unnamed_98

Genes (13): CXCL12, FZR1, H3C6, HLA-A, IL19, KIR2DS3, LSM3, MOS, PIK3CD, PIK3CG, PSMB11, TUBB4B, UBE2D3
Column: 12967_2023_4699_MOESM1_ESM.xlsx-Table_S4-Unnamed_99

Genes (13): BCL10, CCR10, CHUK, H3C3, HLA-DRB3, IFNGR2, IL6, KLHL2, LTA, PKMYT1, PSMB9, SF3B4, SMC3
Column: 12967_2023_4699_MOESM1_ESM.xlsx-Table_S4-Unnamed_100

Genes (13): ANAPC13, CDK2, FBXW7, GNB1, H4C1, HLA-DRB1, IL17A, IL4, LAT, PIK3R1, PPIH, UBA52, UBE2V1
Column: 12967_2023_4699_MOESM1_ESM.xlsx-Table_S4-Unnamed_101

Genes (13): CDC26, CRKL, CTSE, FYN, IKBKG, IL10, IL18, IRF7, KIR2DL4, KLHL5, PCNA, PSMB11, SLU7
Column: 12967_2023_4699_MOESM1_ESM.xlsx-Table_S4-Unnamed_102

Genes (13): BUD31, H3C2, HLA-DQB2, IL5, PIK3R2, PPP3CB, PSMB3, PSMB9, TNFRSF9, TTK, ULBP1, XCR1, ZBTB16
Column: 12967_2023_4699_MOESM1_ESM.xlsx-Table_S4-Unnamed_103

Genes (11): FOS, HLA-DQA1, KIR2DS1, MRC1, OSM, PHF5A, PKMYT1, PPP3CA, PTK2B, SSB, UBE4A
Column: 12967_2023_4699_MOESM1_ESM.xlsx-Table_S4-Unnamed_104

Genes (11): AP2A1, CDC42, CDK2, GDF5, H3C10, PIK3CG, PPP2R5A, PSMD9, SEC22B, SRSF10, ULBP2
Column: 12967_2023_4699_MOESM1_ESM.xlsx-Table_S4-Unnamed_105

Genes (11): CCNE2, CDC26, DYNC1H1, H3C15, IKBKG, IL15RA, KIR2DL2, PLCB2, SPSB2, SRSF6, VAV3
Column: 12967_2023_4699_MOESM1_ESM.xlsx-Table_S4-Unnamed_106

Genes (11): CCNB2, DNM3, E2F5, FBXO9, H3C12, IL15, KIR2DL3, PIK3R1, PSMB3, SNRPA, SOS2
Column: 12967_2023_4699_MOESM1_ESM.xlsx-Table_S4-Unnamed_107

Genes (10): ADCY8, CDK4, CXCL13, FBXL4, H2BW2, PIK3R2, PPP2R5E, RBM8A, TNFRSF10A, TUBA3C
Column: 12967_2023_4699_MOESM1_ESM.xlsx-Table_S4-Unnamed_108

Genes (10): CHP1, CXCL10, H2AB1, HLA-DRB5, IFNG, LTB, MAD2L2, SRSF7, TAPBP, WEE1
Column: 12967_2023_4699_MOESM1_ESM.xlsx-Table_S4-Unnamed_109

Genes (9): CAPZA2, E2F4, H3-5, IFNGR1, PLCB1, PPP2R5D, RNF130, SNRPA1, TNFRSF25
Column: 12967_2023_4699_MOESM1_ESM.xlsx-Table_S4-Unnamed_110

Genes (9): ADCY9, E2F3, H2AC20, HLA-DOA, HNRNPM, LNPEP, LTBR, PPP2R5C, TNFRSF10D
Column: 12967_2023_4699_MOESM1_ESM.xlsx-Table_S4-Unnamed_111

Genes (9): ADCY6, H2BC8, HLA-DMA, IL22RA1, PPP2R5B, SKP1, SNRPB, SYK, TP53
Column: 12967_2023_4699_MOESM1_ESM.xlsx-Table_S4-Unnamed_112

Genes (9): CD40LG, CHP1, CHUK, E2F2, H2AB2, HLA-DRA, IFNB1, SEC24A, TRA2B
Column: 12967_2023_4699_MOESM1_ESM.xlsx-Table_S4-Unnamed_113

Genes (9): CALML6, CD40, DCTN1, H2AJ, MICB, ORC1, RAF1, SNRPB2, UBE3A
Column: 12967_2023_4699_MOESM1_ESM.xlsx-Table_S4-Unnamed_114

Genes (7): ARAF, HLA-DQA2, ORC2, PRKCB, PUF60, RNF7, SNRPD3
Column: 12967_2023_4699_MOESM1_ESM.xlsx-Table_S4-Unnamed_115

Genes (7): ADCY7, CBLB, CCNE2, GHR, HLA-DPB1, SRSF5, TNFRSF10B
Column: 12967_2023_4699_MOESM1_ESM.xlsx-Table_S4-Unnamed_116

Genes (8): CDK6, CXCL1, IFI30, IFNAR1, IFNG, IL18RAP, PSMD14, SNRNP70
Column: 12967_2023_4699_MOESM1_ESM.xlsx-Table_S4-Unnamed_117

Genes (8): ASB3, CXCL9, H2BC13, HLA-DQB1, ORC4, PCBP1, SHC1, TNFRSF10C
Column: 12967_2023_4699_MOESM1_ESM.xlsx-Table_S4-Unnamed_118

Genes (8): CCNB2, CD207, H2BC10, HLA-DMB, IFNAR2, IL17RA, PLCB3, PPIL1
Column: 12967_2023_4699_MOESM1_ESM.xlsx-Table_S4-Unnamed_119

Genes (8): CDK7, GH1, H2BC9, KIF4B, MICA, PLCB4, RNF19B, SF3B6
Column: 12967_2023_4699_MOESM1_ESM.xlsx-Table_S4-Unnamed_120

Genes (8): ADCY5, FBXO2, H2BC17, HLA-DRB4, LIF, MAD2L2, PIK3R3, SRSF4
Column: 12967_2023_4699_MOESM1_ESM.xlsx-Table_S4-Unnamed_121

Genes (8): CXCR5, FBXO6, GH2, H2BC4, HLA-DOB, NCR3, ORC5, SRSF3
Column: 12967_2023_4699_MOESM1_ESM.xlsx-Table_S4-Unnamed_122

Genes (8): CCL27, CD244, H2BC14, HDAC1, LIFR, NCF2, SNRPD1, TUBA4B
Column: 12967_2023_4699_MOESM1_ESM.xlsx-Table_S4-Unnamed_123

Genes (8): CDC20, CTSO, H2BC15, HDAC2, IL18R1, PPP3CB, THOC2, WAS
Column: 12967_2023_4699_MOESM1_ESM.xlsx-Table_S4-Unnamed_124

Genes (8): CCNH, H2BC6, PPP3CA, PREX1, SNRPC, TNFSF4, TUBB3, UBE3D
Column: 12967_2023_4699_MOESM1_ESM.xlsx-Table_S4-Unnamed_125

Genes (8): CCNB3, FBXO30, H2BC7, PIK3CA, PPIE, RHOA, TNFRSF4, TUBB8
Column: 12967_2023_4699_MOESM1_ESM.xlsx-Table_S4-Unnamed_126

Genes (7): CD40LG, CX3CR1, CXCR4, DYNLL2, FBXL5, PIK3CB, SRSF2
Column: 12967_2023_4699_MOESM1_ESM.xlsx-Table_S4-Unnamed_127

Genes (6): CCL3L3, CD40, CXCR2, FAS, SRSF1, VAMP8
Column: 12967_2023_4699_MOESM1_ESM.xlsx-Table_S4-Unnamed_128

Genes (5): GNG8, PDGFRB, PIK3CD, SNRPB, UBE2B
Column: 12967_2023_4699_MOESM1_ESM.xlsx-Table_S4-Unnamed_129

Genes (5): CXCR1, EDA, H2AC13, SHC2, TRIM32
Column: 12967_2023_4699_MOESM1_ESM.xlsx-Table_S4-Unnamed_130

Genes (5): CCL28, CXCL14, FASLG, FBXW2, H3C13
Column: 12967_2023_4699_MOESM1_ESM.xlsx-Table_S4-Unnamed_131

Genes (5): AREL1, FYN, H2AC18, IL1A, PRKCD
Column: 12967_2023_4699_MOESM1_ESM.xlsx-Table_S4-Unnamed_132

Genes (5): EDAR, H2AC17, HCK, KBTBD7, PIK3CG
Column: 12967_2023_4699_MOESM1_ESM.xlsx-Table_S4-Unnamed_133

Genes (5): CXCL8, IL24, RBBP6, SNRPD1, VAV3
Column: 12967_2023_4699_MOESM1_ESM.xlsx-Table_S4-Unnamed_134

Genes (5): CNTF, H2AC4, PIK3R1, RAC2, WWP1
Column: 12967_2023_4699_MOESM1_ESM.xlsx-Table_S4-Unnamed_135

Genes (5): CNTFR, H2AC6, RNF114, SH2D1A, WASL
Column: 12967_2023_4699_MOESM1_ESM.xlsx-Table_S4-Unnamed_136

Genes (5): H2AC16, PIK3R2, PSMF1, RASGRP2, TNFSF13B
Column: 12967_2023_4699_MOESM1_ESM.xlsx-Table_S4-Unnamed_137

Genes (5): CHP1, H2AC14, MAP2K1, PDGFC, RBCK1
Column: 12967_2023_4699_MOESM1_ESM.xlsx-Table_S4-Unnamed_138

Genes (11): ABCC1, ABL1, AIFM1, BABAM2, CASP8, ENTPD1, FADD, FDX1, FLNA, GFI1, PRKACA
Column: 12967_2023_4699_MOESM1_ESM.xlsx-Table_S5-Unnamed_1

Genes (11): ABL2, ACO1, AKT1, BDNF, FADD, FAS, FLNB, GSDMB, LIPT1, MUC12, NT5E
Column: 12967_2023_4699_MOESM1_ESM.xlsx-Table_S5-Unnamed_2

Genes (11): ACER2, ACSF2, AKT2, BEX3, CALR, CASP6, FASLG, LIAS, MUC1, MYH9, SCAF11
Column: 12967_2023_4699_MOESM1_ESM.xlsx-Table_S5-Unnamed_3

Genes (11): ACSL3, ADRA1A, AKT3, BID, DLD, HMGB1, LRRC15, MLKL, NLRP3, PJVK, TLN1
Column: 12967_2023_4699_MOESM1_ESM.xlsx-Table_S5-Unnamed_4

Genes (11): ACSL4, ACTB, ADRB2, APAF1, CASP3, CASP9, DBT, HSP90AA1, MUC21, RIPK1, TAB2
Column: 12967_2023_4699_MOESM1_ESM.xlsx-Table_S5-Unnamed_5

Genes (11): ACVR1B, AKT1, ATG5, ATM, CASP8, GCSH, MYL6, NOD1, PODXL, RIPK3, TAB3
Column: 12967_2023_4699_MOESM1_ESM.xlsx-Table_S5-Unnamed_6

Genes (11): AGPAT3, AMBRA1, BAD, BAX, CASP8AP2, DLST, MYH10, PLCG1, PSTPIP2, SMAGP, TLR3
Column: 12967_2023_4699_MOESM1_ESM.xlsx-Table_S5-Unnamed_7

Genes (11): AIFM2, APOL1, BAX, C5AR1, CAPZB, CASP8, CD40LG, DLAT, NLRP1, TNF, TNFAIP3
Column: 12967_2023_4699_MOESM1_ESM.xlsx-Table_S5-Unnamed_8

Genes (11): AKR1C1, ARNT, BCL2, CASP7, CD70, DSTN, GSDME, MPG, PDHA1, PDIA3, RAC1
Column: 12967_2023_4699_MOESM1_ESM.xlsx-Table_S5-Unnamed_9

Genes (11): AKR1C2, ARSA, BCL2L1, CFLAR, DOCK2, EIF2AK3, ELANE, IQGAP1, PARP1, PDHB, TNFRSF1B
Column: 12967_2023_4699_MOESM1_ESM.xlsx-Table_S5-Unnamed_10

Genes (11): ACTN4, AKR1C3, ARSB, BID, DAB2IP, GSDMD, NCKAP1L, PIK3CA, SLC31A1, TIRAP, TRAF2
Column: 12967_2023_4699_MOESM1_ESM.xlsx-Table_S5-Unnamed_11

Genes (11): ALB, ATF4, ATP7A, BIRC2, CASP4, CXCR3, EDA, HAT1, MLKL, PDLIM1, WASF2
Column: 12967_2023_4699_MOESM1_ESM.xlsx-Table_S5-Unnamed_12

Genes (11): ABI1, ALOX12, ATF6, ATP7B, BIRC3, CD2AP, FADD, GSDMD, IFNA1, IRF1, SIRT2
Column: 12967_2023_4699_MOESM1_ESM.xlsx-Table_S5-Unnamed_13

Genes (10): AIM2, ALOX12B, ATG10, CAPN1, CYFIP1, FASLG, GPX4, IFNB1, INF2, SIRT1
Column: 12967_2023_4699_MOESM1_ESM.xlsx-Table_S5-Unnamed_14

Genes (10): ALOX15, ATG101, BRK1, CAPN2, FEM1B, IL10, NLRP7, PLK1, SLC7A11, ZBP1
Column: 12967_2023_4699_MOESM1_ESM.xlsx-Table_S5-Unnamed_15

Genes (9): ACTR2, ALOX15B, ATG12, CASP1, CASP10, IL6, LTA, NLRP2, PANX1
Column: 12967_2023_4699_MOESM1_ESM.xlsx-Table_S5-Unnamed_16

Genes (8): ACTR3, ALOX5, ATG13, CASP3, IPMK, LTB, RIPK1, TNF
Column: 12967_2023_4699_MOESM1_ESM.xlsx-Table_S5-Unnamed_17

Genes (8): ALOXE3, ARPC2, ATG16L1, CASP1, CASP6, ITPK1, MADD, RIPK3
Column: 12967_2023_4699_MOESM1_ESM.xlsx-Table_S5-Unnamed_18

Genes (9): ANGPTL7, ARPC3, ATG16L2, CASP7, IL1R1, MYD88, RIGI, TNF, TRADD
Column: 12967_2023_4699_MOESM1_ESM.xlsx-Table_S5-Unnamed_19

Genes (7): ANO6, ARPC4, ATG2A, CASP8, IL1B, NGF, TARDBP
Column: 12967_2023_4699_MOESM1_ESM.xlsx-Table_S5-Unnamed_20

Genes (8): ATG2B, BMAL1, CASP9, IL18, NLRP3, NOL3, RRAGA, SLC39A7
Column: 12967_2023_4699_MOESM1_ESM.xlsx-Table_S5-Unnamed_21

Genes (7): ARRDC3, ATG3, CASP8, CFLAR, LAMTOR2, NTF3, P2RX7
Column: 12967_2023_4699_MOESM1_ESM.xlsx-Table_S5-Unnamed_22

Genes (8): ASNS, ATG4A, CASP8, CHP1, LAMTOR3, LY96, NLRP6, NTF4
Column: 12967_2023_4699_MOESM1_ESM.xlsx-Table_S5-Unnamed_23

Genes (8): ATF3, ATG4B, BIRC2, CHP2, GSDMA, LAMTOR4, MYD88, PIDD1
Column: 12967_2023_4699_MOESM1_ESM.xlsx-Table_S5-Unnamed_24

Genes (8): ATF4, ATG4C, BIRC3, CHUK, GSDMC, NPRL2, RIPK1, TLR4
Column: 12967_2023_4699_MOESM1_ESM.xlsx-Table_S5-Unnamed_25

Genes (8): ATG13, ATG4D, CD4, CSF2RB, MAP3K7, NHLRC2, PYCARD, SIVA1
Column: 12967_2023_4699_MOESM1_ESM.xlsx-Table_S5-Unnamed_26

Genes (8): ATG16L1, ATG5, CASP5, CD8B, CYCS, SQSTM1, STAT1, TM2D1
Column: 12967_2023_4699_MOESM1_ESM.xlsx-Table_S5-Unnamed_27

Genes (8): AIM2, ATG3, ATG7, CD8A, DFFA, OTULIN, TM2D2, TMBIM1
Column: 12967_2023_4699_MOESM1_ESM.xlsx-Table_S5-Unnamed_28

Genes (8): ATG4D, ATG9A, DFFB, FLT3, FOXP3, NOD2, TM2D3, TNF
Column: 12967_2023_4699_MOESM1_ESM.xlsx-Table_S5-Unnamed_29

Genes (8): ADGRF5, ATG5, ATG9B, ENDOD1, IFNG, NLRC4, TLR4, TNFSF10
Column: 12967_2023_4699_MOESM1_ESM.xlsx-Table_S5-Unnamed_30

Genes (8): AGER, ATG7, ATIC, ENDOG, HSPA4, IFNGR1, NLRP3, TNFSF11
Column: 12967_2023_4699_MOESM1_ESM.xlsx-Table_S5-Unnamed_31

Genes (7): AIF1, ATM, BNIP3, EXOG, IL17A, IL6, TNFSF12
Column: 12967_2023_4699_MOESM1_ESM.xlsx-Table_S5-Unnamed_32

Genes (8): APP, ATP13A2, ATP5MC3, CASP1, FADD, IL17RA, SPATA2, TNFSF13
Column: 12967_2023_4699_MOESM1_ESM.xlsx-Table_S5-Unnamed_33

Genes (7): ATM, ATP6V0A1, ATP6V1G2, FAS, PRF1, RNF31, TNFSF13B
Column: 12967_2023_4699_MOESM1_ESM.xlsx-Table_S5-Unnamed_34

Genes (6): ATP6V0A2, AURKA, AZU1, BCL2, FASLG, TNFSF14
Column: 12967_2023_4699_MOESM1_ESM.xlsx-Table_S5-Unnamed_35

Genes (6): ATP6V0B, BACH1, BPI, CDC37, IKBKB, TNFSF15
Column: 12967_2023_4699_MOESM1_ESM.xlsx-Table_S5-Unnamed_36

Genes (6): ATP6V0C, BAP1, C1QA, IKBKG, LEF1, TNFSF18
Column: 12967_2023_4699_MOESM1_ESM.xlsx-Table_S5-Unnamed_37

Genes (6): ATP6V0D1, BCL2L11, BECN1, C5AR1, IL1A, TNFSF4
Column: 12967_2023_4699_MOESM1_ESM.xlsx-Table_S5-Unnamed_38

Genes (6): ATP6V0D2, BID, CCL3, CYLD, IL1B, TNFSF8
Column: 12967_2023_4699_MOESM1_ESM.xlsx-Table_S5-Unnamed_39

Genes (5): ATP6V0E1, CD200, DIABLO, IL1R1, TNFSF9
Column: 12967_2023_4699_MOESM1_ESM.xlsx-Table_S5-Unnamed_40

Genes (6): ATP6V0E2, BNIP3, CD74, CDKN2A, IL1RAP, TRADD
Column: 12967_2023_4699_MOESM1_ESM.xlsx-Table_S5-Unnamed_41

Genes (6): ATP6V1A, BRAF, BRD4, CD84, IL3, TRAF1
Column: 12967_2023_4699_MOESM1_ESM.xlsx-Table_S5-Unnamed_42

Genes (6): ATP6V1B1, AXL, CA9, CD93, IL3RA, TRAF2
Column: 12967_2023_4699_MOESM1_ESM.xlsx-Table_S5-Unnamed_43

Genes (6): ATP6V1B2, CAPG, CEBPA, IRAK1, MYCN, TRAF3
Column: 12967_2023_4699_MOESM1_ESM.xlsx-Table_S5-Unnamed_44

Genes (6): ALK, ATP6V1C1, CARS1, CLU, IRAK2, TRAF4
Column: 12967_2023_4699_MOESM1_ESM.xlsx-Table_S5-Unnamed_45

Genes (6): ATP6V1C2, ATRX, CAV1, CRTC3, IRAK3, TRAF5
Column: 12967_2023_4699_MOESM1_ESM.xlsx-Table_S5-Unnamed_46

Genes (6): ATP6V1D, CBS, CSF2, IRAK4, TERT, TRAF6
Column: 12967_2023_4699_MOESM1_ESM.xlsx-Table_S5-Unnamed_47

Genes (6): ATP6V1E1, BACH2, CD44, CST7, MAP3K14, TRAP1
Column: 12967_2023_4699_MOESM1_ESM.xlsx-Table_S5-Unnamed_48

Genes (6): ATP6V1E2, CDKN1A, CTSC, GATA3, MYD88, TRIM37
Column: 12967_2023_4699_MOESM1_ESM.xlsx-Table_S5-Unnamed_49

Genes (5): ATP6V1G1, CD40, CDKN2A, CX3CL1, NFKB1
Column: 12967_2023_4699_MOESM1_ESM.xlsx-Table_S5-Unnamed_50

Genes (5): ATP6V1G2, CDO1, CX3CR1, NFKBIA, USP22
Column: 12967_2023_4699_MOESM1_ESM.xlsx-Table_S5-Unnamed_51

Genes (5): ATP6V1H, CEBPG, DYSF, NGF, TNFRSF1A
Column: 12967_2023_4699_MOESM1_ESM.xlsx-Table_S5-Unnamed_52

Genes (5): BAD, CHAC1, EDN2, NTRK1, TNFSF10
Column: 12967_2023_4699_MOESM1_ESM.xlsx-Table_S5-Unnamed_53

Genes (5): BAG1, CHMP5, FCGR2B, MYC, PIK3CA
Column: 12967_2023_4699_MOESM1_ESM.xlsx-Table_S5-Unnamed_54

Genes (5): BAG3, CHMP6, DNMT1, FER1L5, PIK3CB
Column: 12967_2023_4699_MOESM1_ESM.xlsx-Table_S5-Unnamed_55

Genes (5): BAK1, CISD1, FOXP1, ID1, PIK3CD
Column: 12967_2023_4699_MOESM1_ESM.xlsx-Table_S5-Unnamed_56

Genes (5): BAX, CISD2, FPR2, PIK3CG, STUB1
Column: 12967_2023_4699_MOESM1_ESM.xlsx-Table_S5-Unnamed_57

Genes (5): BCL2, CS, GPR137B, PIK3R1, SIRT3
Column: 12967_2023_4699_MOESM1_ESM.xlsx-Table_S5-Unnamed_58

Genes (5): BCL2L1, CXCL2, GRN, KLF9, PIK3R2
Column: 12967_2023_4699_MOESM1_ESM.xlsx-Table_S5-Unnamed_59

Genes (5): BCL2L11, CYBB, HAMP, HDAC9, PIK3R3
Column: 12967_2023_4699_MOESM1_ESM.xlsx-Table_S5-Unnamed_60

Genes (5): APP, BECN1, DDIT3, HAVCR2, PIK3R5
Column: 12967_2023_4699_MOESM1_ESM.xlsx-Table_S5-Unnamed_61

Genes (5): BID, DDIT4, HSPD1, PPP3CA, TNFRSF21
Column: 12967_2023_4699_MOESM1_ESM.xlsx-Table_S5-Unnamed_62

Genes (5): BIRC5, DNAJB6, IFI35, PPP3CB, STAT3
Column: 12967_2023_4699_MOESM1_ESM.xlsx-Table_S5-Unnamed_63

Genes (5): BIRC6, DPP4, IFNG, MAPK8, PPP3CC
Column: 12967_2023_4699_MOESM1_ESM.xlsx-Table_S5-Unnamed_64

Genes (5): BMF, CXCL8, DRD4, IFNGR1, PPP3R1
Column: 12967_2023_4699_MOESM1_ESM.xlsx-Table_S5-Unnamed_65

Genes (5): BNIP1, DRD5, HMGB1, IFNGR2, PPP3R2
Column: 12967_2023_4699_MOESM1_ESM.xlsx-Table_S5-Unnamed_66

Genes (5): BNIP3, DUOX1, IL10, PRKACA, TSC1
Column: 12967_2023_4699_MOESM1_ESM.xlsx-Table_S5-Unnamed_67

Genes (5): BNIP3L, DUOX2, IL13, PRKACB, TRIM11
Column: 12967_2023_4699_MOESM1_ESM.xlsx-Table_S5-Unnamed_68

Genes (5): BOK, DUSP1, IDH1, IL33R, PRKACG
Column: 12967_2023_4699_MOESM1_ESM.xlsx-Table_S5-Unnamed_69

Genes (5): ATG101, EGFR, IDH2, IL31RA, PRKAR1A
Column: 12967_2023_4699_MOESM1_ESM.xlsx-Table_S5-Unnamed_70

Genes (5): C9orf72, EIF2AK4, HSP90AA1, IL4, PRKAR2A
Column: 12967_2023_4699_MOESM1_ESM.xlsx-Table_S5-Unnamed_72

Genes (5): CALCOCO2, EIF2S1, IL4R, PRKAR2B, ZBP1
Column: 12967_2023_4699_MOESM1_ESM.xlsx-Table_S5-Unnamed_73

Genes (5): CAMKK2, ELAVL1, IL6, NLRP3, PRKX
Column: 12967_2023_4699_MOESM1_ESM.xlsx-Table_S5-Unnamed_74

Paper: PMC10691045 (part 2 of 2)
